Source: Rummagene, which extracts columns of genes from supplementary tables. Genes are given as human symbols even where the study used another organism, and not in the table's order.

Genes (7): ARL17A, ARL17B, KANSL1, LRRC37A, LRRC37A2, MAPT, NSF
Column: Table1.docx-0-Target_Gene

Paper: PMC12695722
